Paper: PMC12598338
Gene lists read by software from the paper's tables and supplementary files (Rummagene). Names were converted to human gene symbols, whatever the organism studied; row order is not kept.

Column: jgo-16-05-2357.nxml-Table_3-Immune_cell_type
Genes (14): CD8B HLA-DQB1 HLA-DRA CD79A MS4A4A PTGS2 CCR7 IRF5 HLA-DPA1 VSIG4 CD1C ITGAX NRP1 ITGAM
